Paper: PMC10937946
Source: Rummagene, which extracts columns of genes from supplementary tables. Genes are given as human symbols even where the study used another organism, and not in the table's order.

Column: main.nxml-Table_1-Antibody_target
Genes (6): CD8A, CD40LG, CD69, CD4, CD274, TNFRSF9

Column: main.nxml-Table_2-Target
Genes (5): TNFRSF9, CD4, CD69, CD40LG, CD8A
